Source: Rummagene, which extracts columns of genes from supplementary tables. Genes are given as human symbols even where the study used another organism, and not in the table's order.

Genes (17): ARHGAP10, SLC38A4, PAH, ABCC6, GSTA2, GSTM1, WDHD1, ACVR1C, C12orf42, SLC25A37, SLC17A1, MLXIPL, STAB2, FADS2, CPS1, SLC43A1, SLCO1B1
Column: aging-17-10-206326-s002.pdf-1-h2_se

Genes (22): JAZF1, EXOC3L2, PTBP1, UNK, INSR, SLC39A8, UGT2B15, ABO, MYRF, HNF1A, HNF4A, LMO1, PGBD1, PAH, SNX17, SLC7A2, RPF2, ZNF276, SHROOM3, SLC16A10, GSTM1, IFT80
Column: aging-17-10-206326-s002.pdf-2-HPD

Genes (20): DEPDC5, DARS1, C12orf42, WDHD1, SUGP1, SLC38A4, MAPT, MLXIPL, AP1G1, CPS1, SLCO1B1, CDKAL1, NRIP1, JMJD1C, PAH, PNPLA3, FTO, PRKAG2, REV3L, TOP1
Column: aging-17-10-206326-s002.pdf-3-WWC2

Genes (22): ARHGAP10, TMPRSS11E, SLC39A8, HOGA1, SLC38A4, CPS1, FYN, UGT2B15, ABCC6, STAB2, JMJD1C, SLC17A1, SLCO1B1, SLC2A2, MYRF, WDHD1, JAZF1, PAH, SLC22A7, ACVR1C, SLC43A1, RBMS2
Column: aging-17-10-206326-s002.pdf-4-Unnamed_1

Genes (21): PTBP1, SLCO1B1, CDKAL1, SLC38A4, FADS1, PNPLA3, MLXIPL, SNX17, HPD, TM6SF2, FYN, PKD1L3, HNF4A, UNK, GCH1, SLC16A10, ARHGAP10, CPS1, HNF1A, JAZF1, JMJD1C
Column: aging-17-10-206326-s002.pdf-5-GLS2_SPRYD4

Paper: PMC12606968
